Gene lists read by software from the paper's tables and supplementary files (Rummagene). Names were converted to human gene symbols, whatever the organism studied; row order is not kept.

Genes (109): SKIC2, HLA-DQB1, TNXB, C4B, HLA-DMB, NOTCH4, CCHCR1, MDC1, TUBB, HSPA1B, AIF1, HLA-DQA1, VARS2, TRIM10, PRR3, C6orf136, HLA-DRA, HSPA1A, POLR1H, NFKBIL1, APOM, HLA-DRB1, NCR3, MPIG6B, PSMB9, CLIC1, HSD17B8, AGER, MRPS18B, LSM2, C6orf15, HLA-DOA, PPP1R18, PSORS1C2, RING1, RGL2, TNF, KIFC1, VPS52, TAPBP, EHMT2, TAP2, RXRB, DAXX, ATF6B, GABBR1, IER3, PFDN6, HLA-C, PPT2, COL11A2, TRIM31, NRM, SAPCD1, ZBTB22, C2, HLA-E, MICB, DDAH2, DHX16, SLC39A7, HLA-G, C6orf47, ATP6V1G2, HLA-B, LTA, TRIM26, NEU1, HLA-DQA2, GPANK1, B3GALT4, CSNK2B, BRD2, EGFL8, HLA-DPB1, DXO, BAG6, FKBPL, DDR1, TRIM39, PPP1R11, WHR1, HLA-DMA, SLC44A4, MSH5, TAP1, ABHD16A, AGPAT1, GNL1, TCF19, HSPA1L, LY6G5C, RPP21, PSMB8, HLA-F, HLA-A, PPP1R10, PBX2, ATAT1, RPS18, ABCF1, VARS1, GTF2H4, GPSM3, LTB, WDR46, NELFE, FLOT1, RNF5
Column: pgen.1003147.s010.docx-0-Gene
Caption: significantly associated with both anti-EBNA-1 traits (quantitative: p = 2.8×10−5; discrete: p = 3.0×10−4) (**Table S4**)  Genetic correlations between HLA transcripts and EBNA-1 serological traits. Only one transcript was significant, after adjusting for multiple testing.(DOCX)  Click here for additional data file

Genes (27): C6orf47, TUBB, HLA-G, B3GALT4, TAP2, NCR3, LSM2, HLA-DMB, HLA-DPB1, WHR1, HLA-DQA2, HLA-DQA1, TRIM39, NOTCH4, ATP6V1G2, PBX2, PSMB8, APOM, HSPA1A, NELFE, AIF1, ATAT1, ATF6B, RPS18, EGFL8, RING1, TCF19
Column: pgen.1003147.s009.docx-0-Gene
Caption: Bonferroni correction, we observed significant association results (conditional on linkage) for four SNP-transcript pairs (**Table S3**)  Association, conditional on linkage, results for SNP-transcript pairs in the HLA region. Focus is on the 41 SNPs previously found to be significantly associated with EBNA-1 traits (presented in Table 2 and Table 3). Shown are results for the top 74 pairs (p≤1.0×10−2). Only four SNP-transcript pairs were significant after adjusting for multiple testing.(DOCX)  Click here for additional data file

Genes (6): HLA-A, ITGA9, CYP2E1, TNFRSF19, GABBR1, RAD51B
Column: pgen.1003147.pdf-4-Unnamed_6

Genes (34): BLTP3A, BLK, STAT4, LYN, UBE2L3, ETS1, PXK, RASGRP3, ELF1, ATG5, MSH5, TNIP1, HLA-DQA1, SLC15A4, TYK2, HIC2, HLA-DRA, CD44, TREX1, XKR6, FCGR2A, BANK1, IL10, IFIH1, IKZF1, LRRC18, ITGAM, HLA-DPB1, IRF8, PTPN22, CD40, PRKCB, IRF5, TNFAIP3
Column: pgen.1003147.pdf-7-Unnamed_6

Genes (19): HLA-DRB1, VAV2, EN1, CD58, STAT3, CSMD1, TMEM74B, CXCR4, GPC5, ASAP2, IL7R, HLA-DRA, CD40, ZIC1, SLC25A36, PDZRN4, TNFRSF1A, SH3GL2, IL2RA
Column: pgen.1003147.pdf-8-Unnamed_7

Genes (15): HLA-DRB1, LY6G5C, BTNL2, GPANK1, EHMT2, PBX2, PRRT1, LY6G5B, HLA-DRB5, HLA-DRA, PRRC2A, HLA-DQA1, BAG6, TSBP1, AIF1
Column: pgen.1003147.s008.docx-0-Nearest_gene
Caption: were found in the human leukocyte antigen (HLA) region on chromosome 6 (Figure 2, **Table S2**)  Genome-wide joint linkage and association analysis. Shown are all SNPs yielding genome-wide significant p-values with either the quantitative and/or the qualitative antibody phenotype in the SAFHS. The regression coefficients refer to the estimated change in the phenotype for each dose of the rarer SNP allele. For the SAFHS all genome-wide significant results (p≤5.29×10−8) are presented in bold lettering. After correcting for multiple testing during replication in the SAFDGS (we tested the entire HLA region, with 5689 available SNPs: p≤0.05/5689≈8.79×10−6), 10 SNPs are significant for the replicate sample. When using the combined sample of both studies (SAFHS+SAFDGS), all SNPs originally significant in the SAFHS discovery sample are highly significant.(DOCX)  Click here for additional data file

Paper: PMC3542101
